Gene lists read by software from the paper's tables and supplementary files (Rummagene). Names were converted to human gene symbols, whatever the organism studied; row order is not kept.

Genes (217): CKAP4, FTO, GRIA2, GGA3, ADAMTSL1, HIBCH, DAB1, RAPGEF2, ZBTB35, HUS1, ZIM3, LRP2, MDH2, ADGRL3, CHD9, KSR2, EDARADD, ATXN1, S100A13, GALNT2, MARK3, CADPS, PHLDB1, HAUS2, RAP1GAP2, OR2A14, GRIK4, CHST6, MYO1D, TMPRSS13, SLC5A10, CACNA2D3, LPAR3, GJB7, EPM2A, ARMH3, DCC, GRK4, SNAP23, ATP6V1B2, NAV2, STK32C, MED27, DLGAP1, ARID1B, ARHGAP25, MPP7, CCDC3, DMTN, PTPRD, RYR3, GPSM1, LRMDA, NKD1, SLC30A4, DNAH17, CSMD1, FGF17, ADAMTS14, FHIT, FOXP2, VIT, RBFOX3, SEL1L3, TRPC6, USH2A, JAKMIP3, GUCY1A2, SCAND3, ARHGAP15, HUNK, HS2ST1, FBN2, OBSCN, PARD6G, CERS6, SEMA6D, SGCZ, ARSG, FHOD3, BBX, SLC8A1, PRM1, ARHGAP10, CNTN5, RAD51B, RBFOX1, SNX7, ZNF106, ADAM12, BNC2, ARHGAP39, STYXL1, UNC5D, ABCG2, ADAM23, SLCO1A2, KANK1, RNF150, FAM47E, AMPH, WWC1, PBX1, MRO, KCNH8, FOXL1, IAPP, BCKDHA, RIT2, MMP16, TPBG, KCNJ6, IGF1R, LTBP4, GAS7, NUP62, CLCA2, APBA2, PARVB, PDE1A, PIP5K1C, HHAT, PTPRO, COQ8B, S100A1, KHDRBS2, STAG1, PRKCE, CERK, NAALADL2, STOX2, UPP2, BIRC6, ARFGAP2, IL4I1, CFAP206, DCDC2C, NLN, TNFRSF21, SNX13, KIAA1549, CNIH3, PCNX2, ITPKC, NCOA2, COL13A1, CDH4, TRAPPC9, NPAS3, NFIB, SORBS2, TLE1, CBR1, CDH3, GLDN, ATP10A, MIER2, ADTRP, ANK1, QTGAL, TAFA1, PDE4D, SORL1, EYA2, ARNT2, CERKL, SLC38A11, ARHGAP26, AGAP1, MAGI2, ATOH8, DNAH5, ADNP2, SETD4, ADARB2, USP15, HYAL4, OPRM1, KCNIP2, EML6, GARIN1B, PLCL1, HLA-DPB1, KCNN3, CSTPP1, PARD3B, BCAT1, SLC35F1, FREM1, PAMR1, PKD1L1, DYSF, ATF3, ASCC2, PAK6, MCF2L2, NTN4, DAZL, MACROD2, DIP2C, CLVS1, SRGAP3, CNDP2, TSBP1, BANK1, OSBP2, GAREM1, CYP19A1, LRP1, NOL4, RMI2, BICD1, PTPRT, CD96, RPH3A, NELL1, CDH6
Column: 41598_2021_82591_MOESM2_ESM.xlsx-Table_S5-Supplementary_Table_S5_List_of_genes_covered_by_the_top_1_Fst_SNPs_differentiating_ASPR_from_both_BN_CS_and_CZ_clusters
Caption: Southern Italian populations to Mediterranean and European groups extracted from the HGDP (Suppl. Table **S1**)  Supplementary Information 2

Paper: PMC7862261
